Paper: PMC10617981 (part 1 of 2)
Source: Rummagene, which extracts columns of genes from supplementary tables. Genes are given as human symbols even where the study used another organism, and not in the table's order.

Column: mmc2.xlsx-Huh-7_interactome_comparison-Huh-7_all_vRNA_FDR5_HS
Caption: See also Figure S1 and Tables S1 and **S2**  Table S2. Analysis of subgenome-resolved SARS-CoV-2 RNA interactomes, related to Figure 1
Genes (194): A1CF, ABCF1, AKAP8, ALYREF, ANP32B, API5, ATXN2, ATXN2L, BCLAF1, BRD10, BYSL, CAPRIN1, CASC3, CCDC9, CELF1, CLTCL1, CMYA5, CNBP, CNN2, CNOT4, CSDE1, CSTB, CSTF2, CTTN, DAZAP1, DDX17, DDX21, DDX3X, DDX5, DST, EIF1AY, EIF3A, EIF3G, EIF4B, EIF4G2, EIF4H, ELAVL1, ESRP1, ESRP2, EWSR1, FAM120A, FUBP1, FUBP3, FUS, G3BP1, G3BP2, GGH, GIGYF2, GRSF1, HDLBP, HNRNPA0, HNRNPA1, HNRNPA2B1, HNRNPA3, HNRNPAB, HNRNPC, HNRNPCL3, HNRNPD, HNRNPDL, HNRNPF, HNRNPH1, HNRNPH2, HNRNPH3, HNRNPK, HNRNPL, HNRNPM, HNRNPR, IFIT5, IGF2BP1, IGF2BP2, IGF2BP3, ILF3, KHSRP, KIF1C, KLC2, LARP1, LARP1B, LARP4, LARP4B, LASP1, LIN28B, LOC102724594, LRPPRC, LRRC47, LRRC9, LSM14A, MATR3, MBNL1, MBNL3, MEX3A, MKRN2, MOV10, MRPS16, MSI1, MSI2, MYH11, NONO, NUFIP2, PABPC1, PABPC4, PABPN1, PATL1, PATZ1, PCBP1, PCBP2, PCBP4, PEBP1, PEG10, PIGR, PNPLA8, PPIA, PPP1CA, PPP1CB, PPP1CC, PRRC2A, PRRC2B, PRRC2C, PSPC1, PTBP1, PTBP3, PUM1, PUM2, PURB, R3HDM1, RAB37, RALY, RAVER1, RBFOX1, RBM10, RBM12B, RBM14, RBM14-RBM4, RBM15, RBM22, RBM4, RBM45, RBM47, RBM6, RBMS1, RBMS2, RBMX, RPL17, RPL31, RPL8, RPS10, RPS12, RPS14, RPS15, RPS2, RPS28, RPS6KA1, RTCB, SAFB2, SERBP1, SF1, SF3B4, SFPQ, SHFL, SND1, SNRNP70, SNRPD3, SNRPG, SPATS2L, SRRT, SRSF2, SRSF3, SRSF6, SRSF7, SRSF9, STAU1, STIP1, SYNCRIP, SYNE1, TARDBP, THRAP3, TIA1, TIAL1, TIMM23, TSLIG3B, U2AF2, UBAP2L, UBE2E3, WDR33, YBX1, YBX3, YTHDF1, YTHDF2, YTHDF3, ZC3H7A, ZC3H7B, ZC3HAV1, ZCCHC3, ZNF277, ZNF326

Column: mmc2.xlsx-Huh-7_interactome_comparison-Huh-7_gRNA_FDR5_HS
Caption: See also Figure S1 and Tables S1 and **S2**  Table S2. Analysis of subgenome-resolved SARS-CoV-2 RNA interactomes, related to Figure 1
Genes (116): A1CF, ANP32B, API5, ASCC3, BCLAF1, BRD10, CAPRIN1, CHEK2, CLTCL1, CMYA5, CNBP, CNN2, CSDE1, CTTN, DAZAP1, DDX17, DDX3X, DDX5, DST, EIF3G, EIF4B, EIF4H, EIF5A, ELAVL1, ESRP1, EWSR1, FUBP1, FUBP3, FUS, G3BP1, G3BP2, GRSF1, HNRNPA0, HNRNPA1, HNRNPA2B1, HNRNPA3, HNRNPAB, HNRNPC, HNRNPD, HNRNPDL, HNRNPF, HNRNPH1, HNRNPH2, HNRNPH3, HNRNPK, HNRNPL, HNRNPR, IGF2BP1, IGF2BP2, IGF2BP3, KLC2, LARP4, LASP1, LGALS7B, LIN28B, LMNB2, LOC102724594, LRPPRC, LRRC47, LRRC9, LSM14A, MATR3, MBNL3, MOV10, MSI1, MYH11, NONO, NUFIP2, PABPC1L2A, PABPC4, PABPN1, PATZ1, PCBP1, PCBP2, PCBP4, PPP1CA, PPP1CB, PPP1CC, PRRC2C, PSPC1, PTBP3, PUM1, PURB, R3HDM1, RAB37, RALY, RAVER1, RBM14, RBM22, RBMS1, RBMS2, RBMX, RPS15, RTCB, SERBP1, SF1, SFPQ, SHFL, SNRNP70, SRSF9, STIP1, SYNCRIP, THRAP3, TIA1, TIAL1, TIMM23, U2AF2, UBAP2L, YBX3, YTHDF1, YTHDF2, ZC3H7A, ZC3H7B, ZC3HAV1, ZNF277, ZNF326

Column: mmc2.xlsx-Huh-7_interactome_comparison-Huh-7_sgmRNA_FDR5_HS
Caption: See also Figure S1 and Tables S1 and **S2**  Table S2. Analysis of subgenome-resolved SARS-CoV-2 RNA interactomes, related to Figure 1
Genes (235): A1CF, ABCF1, AKAP8, ALKBH5, ALYREF, ANP32B, API5, ARHGEF10L, ATAD5, ATXN2, ATXN2L, BCLAF1, BYSL, CAPRIN1, CCDC9, CIRBP, CKAP4, CLTCL1, CMYA5, CNBP, CNN2, CNOT4, CSDE1, CSTB, CSTF2, CTTN, DAZAP1, DDX17, DDX21, DDX3X, DDX5, DDX50, DHX36, EEFSEC, EIF1AY, EIF2S2, EIF3A, EIF3C, EIF3D, EIF3G, EIF4B, EIF4E, EIF4G1, EIF4G2, EIF4H, EIF5A, ELAVL1, ESRP1, ESRP2, EWSR1, FAM120A, FMR1, FNDC3B, FUBP1, FUBP3, FUS, FXR1, FXR2, G3BP1, G3BP2, GRSF1, HABP4, HDLBP, HELZ2, HNRNPA0, HNRNPA1, HNRNPA2B1, HNRNPA3, HNRNPAB, HNRNPC, HNRNPCL3, HNRNPD, HNRNPDL, HNRNPF, HNRNPH1, HNRNPH2, HNRNPH3, HNRNPK, HNRNPL, HNRNPLL, HNRNPM, HNRNPR, HNRNPUL2, IFIT5, IGF2BP1, IGF2BP2, IGF2BP3, ILF3, KHSRP, KIF1C, KLC2, LARP1, LARP1B, LARP4, LARP4B, LASP1, LIN28B, LMNB2, LOC102724594, LRPPRC, LRRC47, LRRC9, LSM14A, MATR3, MBNL1, MBNL3, MEX3A, MKRN2, MOV10, MRPS15, MRPS16, MRPS5, MSI1, MSI2, MYH11, MYH13, NEDD4L, NONO, NUFIP2, PABPC1, PABPC1L2A, PABPC4, PABPN1, PATL1, PATZ1, PCBP1, PCBP2, PCBP4, PEBP1, PEG10, PNN, PNPLA8, PPIA, PPM1B, PPP1CA, PPP1CB, PPP1CC, PRRC2A, PRRC2B, PRRC2C, PSPC1, PTBP1, PTBP2, PTBP3, PTCD3, PUM1, PUM2, PURB, R3HDM1, RAB37, RALY, RAVER1, RBFOX1, RBM10, RBM12B, RBM14, RBM14-RBM4, RBM15, RBM22, RBM39, RBM4, RBM45, RBM47, RBM6, RBMS1, RBMS2, RBMX, RBMX2, RPL14, RPL17, RPL22, RPL24, RPL31, RPL4, RPL8, RPS10, RPS12, RPS14, RPS15, RPS18, RPS2, RPS20, RPS28, RPS3, RPS3A, RPS5, RPS6KA1, RPSA, RTCB, SAFB2, SERBP1, SF1, SF3B4, SFPQ, SHFL, SND1, SNRNP70, SPATS2L, SPEN, SRRT, SRSF1, SRSF10, SRSF2, SRSF3, SRSF4, SRSF6, SRSF7, SRSF9, STAU1, STIP1, SYNCRIP, SYNE1, TARDBP, THRAP3, TIA1, TIAL1, TIMM23, TJP1, TRIM71, TSLIG3B, U2AF2, UBAP2L, UPF1, YBX1, YBX3, YTHDC1, YTHDF1, YTHDF2, YTHDF3, ZC3H7A, ZC3H7B, ZC3HAV1, ZCCHC3, ZNF277, ZNF326

Column: mmc2.xlsx-Huh-7_interactome_comparison-Kamel_Calu3
Caption: See also Figure S1 and Tables S1 and **S2**  Table S2. Analysis of subgenome-resolved SARS-CoV-2 RNA interactomes, related to Figure 1
Genes (139): ACTG1, ADAR, AGO1, AGO2, AGO3, ANXA1, ATXN2, ATXN2L, BICC1, BRIX1, BTF3, CAPRIN1, CELF1, CEP162, CHTOP, CNBP, CPEB4, CPQ, CSDE1, DAZAP1, DDX1, DDX3X, DDX3Y, DDX6, DDX60, DHX57, DKC1, DMD, EEF1A2, EIF3A, EIF3C, EIF3CL, EIF3D, EIF3G, EIF4A1, EIF4A2, EIF4B, EIF4G1, EIF4G3, EIF4H, ELAVL1, FAM120A, FMR1, FTSJ3, FUBP3, FXR1, FXR2, G3BP1, G3BP2, GTPBP4, HDLBP, HNRNPA0, HNRNPA1, HNRNPA1L2, HNRNPA2B1, HNRNPA3, HNRNPC, HNRNPCL1, HNRNPCL2, HNRNPDL, HNRNPL, HNRNPM, HNRNPR, HSP90AA1, HSP90AB1, HSPA5, HSPA8, HSPB1, IGF2BP1, IGF2BP2, IGF2BP3, LARP4, LARP4B, LIN7C, LSG1, LSM14A, MBNL1, MPHOSPH10, MSI2, MTHFSD, MYBBP1A, MYH9, NME8, NPM1, NUCLEOLIN, NUFIP2, OASL, PABPC1, PABPC4, PABPN1, PCBP1, PDCD11, PKM, PPP1CA, PPP1CB, PPP1CC, PPP1R3A, PRRC2A, PRRC2C, PTBP1, PTBP2, PTBP3, PUM1, PUM2, PURA, PURB, RAN, RBM24, RBM3, RBM38, RBM47, RBMS1, RBMS2, RBMS3, RO60, RPS2, RPS3, RSL1D1, RTCB, SF3B2, SND1, SNRPD2, SNRPN, SPATS2L, SRP14, SYNCRIP, SYNE1, SYNE2, TIA1, TIAL1, TSLIG3A, UBAP2L, USP10, VAT1, WDR43, YBX1, YBX3, YTHDC2, ZNFX1

Column: mmc2.xlsx-Huh-7_interactome_comparison-Lee_Vero
Caption: See also Figure S1 and Tables S1 and **S2**  Table S2. Analysis of subgenome-resolved SARS-CoV-2 RNA interactomes, related to Figure 1
Genes (107): ATXN2, ATXN2L, CELF1, CNBP, CSDE1, DAZAP1, DDX3X, DDX3Y, DHX30, EIF3A, EIF3C, EIF3D, EIF4B, EIF4G1, EIF4H, ELAVL1, EWSR1, FAM120A, FMR1, FUBP3, FXR1, FXR2, G3BP1, G3BP2, HDLBP, HNRNPA3, HNRNPAB, HNRNPD, HNRNPH3, HNRNPL, HNRNPM, IGF2BP2, IGF2BP3, ILF2, ILF3, KHDRBS1, LARP1, LRRC47, MAP4, MATR3, MOV10, MRPL11, MRPL13, MRPL2, MRPL27, MRPL28, MRPL43, MRPL44, MRPS18A, MRPS5, MRPS7, NONO, NPM1, PABPC1, PABPC4, PARP12, PCBP1, PPP1CB, PSPC1, PTBP1, PTBP3, PUM1, PUM2, PURA, RALY, RBM3, RBM47, RBMS1, RPL14, RPL17, RPL18A, RPL21, RPL24, RPL26, RPL28, RPL29, RPL3, RPL30, RPL31, RPL35, RPL5, RPS11, RPS14, RPS17, RPS2, RPS3, RPS3A, RPS4X, RPS5, RPS6, RPS9, RPUSD3, SAFB2, SERBP1, SFPQ, SHFL, SND1, SQSTM1, THRAP3, TIAL1, TRIM25, TSLIG3A, UBAP2L, UPF1, YBX1, YBX3, ZC3HAV1

Column: mmc2.xlsx-Intersection_Huh-7_A549-ACE2-Intersection_Huh-7_A549-ACE2_RNA_interactomes
Caption: See also Figure S1 and Tables S1 and **S2**  Table S2. Analysis of subgenome-resolved SARS-CoV-2 RNA interactomes, related to Figure 1
Genes (80): A1CF, ATXN2, ATXN2L, CAPRIN1, CSDE1, DAZAP1, DDX3X, DHX36, EIF2S2, EIF3A, EIF4B, EIF4G1, EIF4H, EIF5A, ESRP1, FAM120A, FMR1, FUBP3, FUS, FXR1, FXR2, G3BP1, G3BP2, HDLBP, HNRNPA0, HNRNPA1, HNRNPAB, HNRNPK, IFIT5, IGF2BP1, IGF2BP2, IGF2BP3, LARP1, LARP4, LARP4B, LASP1, LSM14A, MBNL1, MOV10, MSI2, NUFIP2, PABPC1, PABPC4, PATL1, PCBP1, PCBP2, PEBP1, PPP1CA, PPP1CB, PPP1CC, PRRC2C, PTBP1, PUM1, PUM2, PURB, R3HDM1, RBM47, RBMS1, RBMS2, RPS14, RPS15, RPS2, RPS28, RPS3, RPSA, RTCB, SERBP1, SHFL, SND1, SPATS2L, SYNCRIP, TARDBP, TIAL1, UPF1, YBX1, YBX3, YTHDF3, ZC3H7A, ZC3H7B, ZC3HAV1

Column: mmc2.xlsx-Consensus_RNA_interactome-Consensus_RNA_interactome_human_proteins_only_FDR_10
Caption: See also Figure S1 and Tables S1 and **S2**  Table S2. Analysis of subgenome-resolved SARS-CoV-2 RNA interactomes, related to Figure 1
Genes (111): A1CF, ACTA1, ANXA1, ATXN2, ATXN2L, CAPRIN1, CNBP, CSDE1, DAZAP1, DDX1, DDX3X, DHX36, EIF2S2, EIF3A, EIF3C, EIF3D, EIF3G, EIF3L, EIF4B, EIF4G1, EIF4H, EIF5A, ELAVL1, ESRP1, FAM120A, FMR1, FUBP3, FUS, FXR1, FXR2, G3BP1, G3BP2, GPI, GSPT1, HDLBP, HNRNPA0, HNRNPA1, HNRNPA2B1, HNRNPA3, HNRNPAB, HNRNPC, HNRNPDL, HNRNPK, HNRNPL, HNRNPR, IFIT5, IGF2BP1, IGF2BP2, IGF2BP3, LARP1, LARP4, LARP4B, LASP1, LSM14A, MAP3K20, MBNL1, MKRN2, MOV10, MSI2, NUFIP2, PABPC1, PABPC4, PATL1, PCBP1, PCBP2, PEBP1, PPP1CA, PPP1CB, PPP1CC, PRRC2C, PTBP1, PTBP3, PUM1, PUM2, PURB, R3HDM1, RAB13, RBM3, RBM47, RBMS1, RBMS2, RPL4, RPS10, RPS11, RPS14, RPS15, RPS2, RPS26, RPS28, RPS3, RPS3A, RPSA, RTCB, SERBP1, SHFL, SND1, SPATS2L, STRAP, SYNCRIP, TAGLN2, TARDBP, TIAL1, UBAP2L, UPF1, YBX1, YBX3, YTHDF3, ZC3H7A, ZC3H7B, ZC3HAV1, ZCCHC3

Column: mmc4.xlsx-SND1_fold_change_correlation-gene_name
Caption: and confirmed enrichment of SND1, along with known binding partners, such as metadherin (MTDH)48 (**Table S4**)  Table S4. SND1 protein-protein interactome in SARS-CoV-2 infected and uninfected cells, related to Figure 5
Genes (91): ABCF1, ACIN1, ADAM9, AGO2, ASCC1, ATAD5, ATXN2L, BCLAF1, C5orf24, CTNNA1, DDX18, DDX23, DDX56, DHX8, DIMT1, DOCK9, EXOSC9, FMR1, FXR1, GJA1, GNL2, GTPBP4, HIRA, HP1BP3, INCENP, LGALS3BP, LSM12, LYAR, MACROH2A1, MAFK, MFAP4, MRPL16, NCBP1, NDUFA12, NELFE, NGDN, NIFK, NOP9, NRP1, NUFIP2, OSBPL3, PINX1, PPP6R1, PRPF40A, RBM25, RFC1, RPF2, RPL10, RPL14, RPL18, RPL18A, RPL21, RPL24, RPL32, RPL35, RPL5, RPL7A, RPS19BP1, RPS2, RPS23, RPS25, RPS4X, RPS8, RRP1, RRP12, RRP7A, SCAF11, SNIP1, SRPK1, SRPK2, SRRM2, SRSF1, SRSF10, SRSF2, SRSF4, SRSF5, SRSF6, SRSF7, STK11IP, TAF15, THRAP3, TNFAIP1, TOP3B, TRA2B, TRIP4, U2SURP, USP39, WAPL, WDR37, YTHDC1, ZC3H13

Column: mmc1.xlsx-Huh-7_one-sample_mod_T-id_mapped; mmc1.xlsx-Huh-7_one-sample_mod_T-geneSymbol
Caption: See also Figure S1 and **Tables S1**  Table S1. Quantitative mass spectrometry data for subgenome-resolved SARS-CoV-2 RNA interactomes, related to Figure 1
Genes (1783): A1CF, A2M, AACS, AAMP, AAR2, AARS1, ABCB1, ABCC11, ABCD3, ABCE1, ABCF1, ABCF2, ABCF3, ACACA, ACACB, ACAD11, ACAD9, ACADM, ACADSB, ACADVL, ACAP2, ACAT1, ACAT2, ACBD3, ACLY, ACO1, ACO2, ACOT1, ACOT7, ACOT9, ACOX1, ACOX3, ACSF2, ACSL1, ACSL3, ACSL4, ACSS2, ACSS3, ACTA1, ACTB, ACTBL2, ACTG1, ACTL6A, ACTN1, ACTN4, ACTR1A, ACTR1B, ACTR2, ADAM9, ADAR, ADD1, ADD2, ADD3, ADH5, ADH6, ADK, ADNP, ADRM1, ADSL, AGFG2, AGL, AGO1, AGO2, AGPS, AHCY, AHCYL1, AHNAK, AHSA1, AIFM1, AIFM2, AKAP1, AKAP10, AKAP8, AKR1B1, AKR1B10, AKR1C1, AKT2, ALB, ALDH16A1, ALDH18A1, ALDH1A1, ALDH2, ALDH3A2, ALDH7A1, ALDH9A1, ALDOA, ALG1, ALG5, ALKBH5, ALYREF, AMDHD2, AMPD2, ANAPC1, ANKFY1, ANKHD1, ANKRD52, ANLN, ANO6, ANP32B, ANXA2, ANXA4, ANXA6, AP1B1, AP1G1, AP1M1, AP1S1, AP2A1, AP2A2, AP2B1, AP2M1, AP3B1, AP3D1, APEH, APEX1, API5, APIP, APMAP, APOB, APRT, AQR, ARCN1, ARF1, ARF4, ARF5, ARF6, ARFGAP1, ARFGAP2, ARFGAP3, ARFGEF1, ARFGEF2, ARG1, ARHGAP5, ARHGDIA, ARHGEF1, ARHGEF10L, ARHGEF2, ARID2, ARIH1, ARL8B, ARPC1A, ARPC1B, ARPC2, ARPC4, ARRB1, ASCC3, ASF1A, ASL, ASNS, ASPH, ASS1, ATAD3A, ATAD5, ATE1, ATG16L1, ATG7, ATIC, ATL2, ATL3, ATP13A1, ATP1A1, ATP1B1, ATP2A2, ATP2B1, ATP2B2, ATP4A, ATP5F1A, ATP5F1B, ATP5F1C, ATP5PB, ATP6V0A1, ATP6V0D1, ATP6V1A, ATP6V1B2, ATP6V1H, ATPAF1, ATXN2, ATXN2L, AZGP1, B4GAT1, BCAP31, BCAT1, BCLAF1, BCR, BLMH, BLTP3A, BMS1, BOLA2, BOP1, BPNT1, BRD10, BRIX1, BROX, BTK, BUB1B, BUB3, BYSL, BZW1, C18orf21, C2CD5, C3, C5, CA2, CACNA1S, CACYBP, CAD, CALM3, CALML5, CALR, CALU, CAMK2D, CAND1, CANX, CAP1, CAP2, CAPN1, CAPN7, CAPRIN1, CAPZA1, CAPZA2, CAPZB, CARM1, CASC3, CASK, CASP6, CAT, CBS, CC2D1B, CCDC25, CCDC9, CCDC90B, CCDC93, CCT2, CCT3, CCT4, CCT5, CCT6A, CCT7, CCT8, CDC20, CDC37, CDC40, CDC42, CDC42BPB, CDC73, CDK13, CDK2, CDK6, CDS2, CEBPZ, CELF1, CEMIP2, CEP85, CERS2, CERT1, CES1, CFL1, CFL2, CHAF1B, CHD4, CHEK2, CHKA, CHORDC1, CIAO1, CIRBP, CKAP4, CKAP5, CLIC1, CLIC4, CLPTM1, CLTC, CLTCL1, CLUH, CMAS, CMPK1, CMTR1, CMYA5, CNBP, CNDP2, CNN2, CNN3, CNOT1, CNOT4, CNP, COASY, COG6, COLGALT1, COPA, COPB1, COPB2, COPE, COPG1, COPS3, COPS5, COPS6, COPZ1, CORO1B, CORO1C, COTL1, COX18, COX20, COX5B, COX7A2, COX7B, CPM, CPNE1, CPNE3, CPPED1, CPS1, CPSF1, CPSF2, CPSF7, CPVL, CRAT, CREBBP, CRNKL1, CRYZ, CS, CSDE1, CSE1L, CSK, CSRP1, CSTA, CSTB, CSTF2, CSTF2T, CSTF3, CTH, CTNNB1, CTPS1, CTR9, CTSB, CTSD, CTTN, CUL1, CUL2, CUL3, CUL4A, CUL4B, CUL5, CWF19L1, CYB5R3, CYFIP1, CYP20A1, CYP27A1, CYP51A1, DAD1, DARS1, DARS2, DAZAP1, DBR1, DCAF13, DCD, DCPH1, DCPS, DCTN1, DCTN4, DDB1, DDC, DDI2, DDOST, DDX1, DDX10, DDX17, DDX18, DDX19A, DDX19B, DDX20, DDX21, DDX27, DDX39A, DDX39B, DDX3X, DDX41, DDX46, DDX47, DDX5, DDX50, DDX54, DDX56, DDX6, DECR1, DHCR24, DHCR7, DHRS1, DHTKD1, DHX15, DHX16, DHX29, DHX30, DHX36, DHX38, DHX8, DHX9, DIP2B, DIS3, DIS3L2, DKC1, DLAT, DLD, DMKN, DNAJA1, DNAJA2, DNAJC11, DNAJC13, DNAJC3, DNM2, DNMT1, DOCK4, DOCK7, DPM1, DPP3, DPP4, DPP9, DPYSL5, DRG1, DRG2, DSC1, DSG1, DSP, DST, DSTN, DYNC1H1, DYNC1I2, DYNC1LI1, ECHS1, ECPAS, EDC4, EDEM2, EEF1A1, EEF1AKMT4-ECE2, EEF1G, EEF2, EEF2K, EEFSEC, EFTUD2, EGLN1, EHBP1, EHHADH, EHMT1, EHMT2, EIF1AY, EIF2A, EIF2S1, EIF2S2, EIF2S3, EIF3A, EIF3B, EIF3C, EIF3D, EIF3E, EIF3F, EIF3G, EIF3H, EIF3I, EIF3L, EIF3M, EIF4A1, EIF4A2, EIF4A3, EIF4B, EIF4E, EIF4G1, EIF4G2, EIF4G3, EIF4H, EIF5A, EIF5B, EIF6, ELAC2, ELAVL1, ELMOD2, ELP1, ELP2, ELP3, EMC1, EMG1, EML4, ENAH, ENO1, EP300, EPB41, EPB41L2, EPB41L3, EPHA2, EPHA8, EPHB4, EPHX1, EPPK1, EPRS1, ERAP1, ERLEC1, ERLIN2, ERMP1, ERP44, ESRP1, ESRP2, ESYT1, ESYT2, ETF1, ETFA, ETFB, ETFDH, ETNK1, EWSR1, EXOC4, EXOSC10, EXOSC7, EXOSC8, EXOSC9, EZR, FABP5, FADS1, FADS2, FAF1, FAF2, FAM120A, FANCD2, FARSA, FARSB, FASN, FASTKD2, FASTKD4, FASTKD5, FBL, FBXO2, FBXO22, FDPS, FEN1, FERMT2, FGG, FKBP4, FLG, FLG2, FLII, FLNA, FLNB, FLOT1, FLOT2, FMR1, FN1, FNDC3B, FSCN1, FUBP1, FUBP3, FUS, FUT8, FXR1, FXR2, G3BP1, G3BP2, G6PD, GAA, GAK, GALM, GALNT1, GALNT2, GALNT7, GAN, GANAB, GAPDH, GART, GATB, GATM, GBE1, GBF1, GCDH, GCLC, GCN1, GDI1, GDI2, GEMIN4, GEMIN5, GET3, GET4, GFM1, GFPT1, GGCT, GGCX, GGH, GIGYF2, GK, GLB1, GLDC, GLG1, GLMN, GLRX3, GLS, GLUD1, GLUD2, GLUL, GMDS, GMPPA, GMPPB, GMPR2, GMPS, GNA11, GNAI1, GNAI2, GNAI3, GNAS, GNB1, GNB2, GNE, GNL3, GNPAT, GNPDA1, GOLT1B, GOPC, GOT1, GOT2, GPAT4, GPATCH8, GPC3, GPD2, GPHRA, GPI, GRK2, GRK5, GRSF1, GSK3B, GSPT1, GSR, GSS, GSTP1, GTF3C1, GTF3C3, GTF3C5, GTPBP1, GTPBP4, GUSB, GYS1, H1-0, H1-2, H1-3, H1-5, H2AC19, H2BC18, H3-7, H3C15, H4C15, HABP4, HACD2, HACD3, HADH, HADHA, HADHB, HARS2, HAT1, HBS1L, HCFC1, HDAC1, HDAC2, HDAC6, HDGF, HDLBP, HEATR1, HECTD1, HELLS, HELZ2, HGD, HIBCH, HINT1, HIVEP3, HM13, HMGCR, HMGCS1, HNRNPA0, HNRNPA1, HNRNPA2B1, HNRNPA3, HNRNPAB, HNRNPC, HNRNPCL3, HNRNPD, HNRNPDL, HNRNPF, HNRNPH1, HNRNPH2, HNRNPH3, HNRNPK, HNRNPL, HNRNPLL, HNRNPM, HNRNPR, HNRNPU, HNRNPUL1, HNRNPUL2, HRNR, HSD17B10, HSD17B11, HSD17B12, HSD17B2, HSD17B4, HSD17B7, HSDL1, HSDL2, HSP90AA1, HSP90AB1, HSP90B1, HSPA1A, HSPA2, HSPA4, HSPA4L, HSPA5, HSPA8, HSPA9, HSPB1, HSPD1, HSPE1, HSPH1, HTATSF1, HUWE1, HYOU1, IARS1, IARS2, IDE, IDH1, IDI1, IFIT5, IGF2BP1, IGF2BP2, IGF2BP3, IGF2R, IGHMBP2, ILF2, ILF3, IMMT, IMPDH2, INO80, INPP1, IPO4, IPO7, IPO9, IQGAP1, IQGAP2, IREB2, ISOC1, ITCH, ITGA1, ITGA2, ITIH2, JAGN1, JAK1, JUP, KARS1, KDM1A, KHSRP, KIF13B, KIF1B, KIF1C, KIF21A, KIF2A, KIF5B, KIFBP, KLC2, KMT2C, KPNA1, KPNA3, KPNA6, KPRP, KRAS, KRT1, KRT10, KRT14, KRT16, KRT17, KRT18, KRT19, KRT2, KRT35, KRT38, KRT4, KRT5, KRT6A, KRT6B, KRT74, KRT77, KRT78, KRT8, KRT80, KRT9, LAMA5, LAMB1, LANCL1, LAP3, LARP1, LARP1B, LARP4, LARP4B, LARS1, LARS2, LASP1, LBR, LDHA, LGALS7B, LIG1, LIG3, LIN28B, LMAN1, LMAN2, LMBRD2, LMNA, LMNB1, LMNB2, LMO7, LOC102724023, LOC102724594, LONP1, LRBA, LRP1, LRPPRC, LRRC40, LRRC47, LRRC9, LSM14A, LSM2, LSM8, LSS, LTA4H, MACF1, MACROH2A1, MAD2L1, MAGOHB, MAGT1, MAN1A1, MAN2A1, MAOB, MAP2K3, MAP2K6, MAP3K20, MAP4, MAP4K4, MAP7, MAP7D1, MAPK1, MARCKS, MAT2A, MATR3, MBNL1, MBNL3, MCCC1, MCCC2, MCM2, MCM3, MCM4, MCM5, MCM6, MCM7, MCM8, MCU, MDH1, MDH2, MDN1, ME1, ME2, MED23, MESD, METTL2B, MEX3A, MFN2, MGME1, MGST1, MKLN1, MKRN2, MLEC, MLH1, MMS19, MOCS3, MOGS, MON2, MOV10, MRI1, MRPL24, MRPL37, MRPL4, MRPL45, MRPS10, MRPS15, MRPS16, MRPS17, MRPS2, MRPS27, MRPS30, MRPS5, MRPS7, MRTFB, MRTO4, MSH2, MSH6, MSI1, MSI2, MT-CO2, MTA1, MTA2, MTA3, MTAP, MTARC1, MTCH2, MTHFD1, MTHFD1L, MTMR11, MTPAP, MTREX, MTTP, MVD, MVK, MYDGF, MYG1, MYH10, MYH11, MYH13, MYH14, MYH9, MYO18A, MYO18B, MYO1B, MYO1C, MYO1D, MYO6, MYO9B, NAA10, NAA15, NAA25, NAA35, NAA50, NACA, NACC1, NADK2, NADSYN1, NAE1, NAPA, NARS1, NARS2, NAT10, NBEAL1, NCAPG, NCBP2, NCDN, NCEH1, NCKAP1, NCLN, NCOA5, NDC1, NDUFB5, NDUFS7, NEDD4L, NEDD8-MDP1, NEK9, NEMP1, NEU1, NGEF, NGLY1, NHERF1, NHLRC2, NID1, NIPSNAP1, NIT1, NIT2, NKRF, NLE1, NLN, NMD3, NMT1, NNT, NOB1, NOC2L, NOL10, NOL11, NOL6, NOL9, NOMO2, NONO, NOP2, NOP56, NPEPPS, NPM1, NQO1, NRAS, NRDC, NSA2, NSDHL, NSF, NSFL1C, NSUN2, NT5C2, NT5DC2, NUCLEOLIN, NUDC, NUDCD1, NUDT5, NUFIP2, NUP107, NUP133, NUP155, NUP160, NUP205, NUP210, NUP214, NUP37, NUP85, NUP93, NUP98, NXF1, NXT1, OAT, ODR4, OGDH, OGT, OLFM3, ORMDL1, OSBP, OSBPL11, OSBPL3, OSBPL8, OSBPL9, OTUB1, OXSR1, P3H1, P4HB, PA2G4, PABPC1, PABPC1L2A, PABPC4, PABPN1, PAFAH1B1, PAICS, PAK1IP1, PAK4, PANK4, PAPOLA, PAPOLG, PAPSS1, PAPSS2, PARK7, PARP1, PATL1, PATZ1, PC, PCBP1, PCBP2, PCBP4, PCCA, PCCB, PCNA, PCNP, PCYOX1, PCYT2, PDCD11, PDCD6IP, PDE12, PDE8B, PDHA1, PDHB, PDIA3, PDIA4, PDIA5, PDIA6, PDLIM5, PDLIM7, PDPR, PDZK1, PEBP1, PECR, PEG10, PELO, PEPD, PES1, PFAS, PFKL, PFKM, PFN1, PFN2, PGAM1, PGAM5, PGD, PGK1, PGM2, PGM3, PHB1, PHB2, PHF6, PHGDH, PHKB, PIGK, PIGR, PIGU, PIK3C3, PIK3CG, PITPNB, PKM, PKN2, PKP1, PLAA, PLCG1, PLD1, PLD3, PLEC, PLOD1, PLOD3, PLRG1, PLXNB2, PMPCB, PNN, PNO1, PNP, PNPLA8, PNPT1, POC1B-GALNT4, POGLUT2, POGZ, POLD1, POLDIP2, POLR1A, POLR1B, POLR2A, POLR2B, POLR2E, POLR2H, PON2, POP1, POP4, POP5, POP7, POR, PPA1, PPAN-P2RY11, PPAT, PPCS, PPIA, PPIB, PPID, PPIF, PPIL1, PPM1B, PPM1F, PPP1CA, PPP1CB, PPP1CC, PPP2CB, PPP2R2A, PPP2R2D, PPP4C, PPP5C, PPP6C, PPP6R3, PPWD1, PRDX1, PRDX2, PRDX3, PRDX4, PRDX5, PRDX6, PREP, PREPL, PRKACB, PRKAG1, PRKAR2A, PRKCA, PRKCSH, PRKD1, PRKDC, PRKRA, PRMT1, PRMT3, PRMT5, PRPF19, PRPF6, PRPF8, PRPS1, PRPSAP2, PRRC2A, PRRC2B, PRRC2C, PRSS1, PRXL2A, PSAT1, PSMA3, PSMA4, PSMA6, PSMA7, PSMB1, PSMB2, PSMB3, PSMB4, PSMB5, PSMB6, PSMB7, PSMC2, PSMD1, PSMD10, PSMD12, PSMD13, PSMD14, PSMD2, PSMD3, PSMD5, PSMD6, PSMD8, PSME4, PSMF1, PSMG1, PSPC1, PTBP1, PTBP2, PTBP3, PTCD3, PTGES3, PTGR1, PTPA, PTPN1, PTPN2, PTPN23, PTPRF, PTRH2, PUF60, PUM1, PUM2, PURB, PUS7L, PWP2, PYCR1, PYCR2, PYGB, PYGL, QDPR, QNG1, R3HDM1, RAB10, RAB11A, RAB13, RAB14, RAB18, RAB1A, RAB1B, RAB21, RAB2A, RAB2B, RAB32, RAB33B, RAB35, RAB37, RAB3D, RAB3GAP1, RAB3GAP2, RAB43, RAB4A, RAB5A, RAB5B, RAB5C, RAB6A, RAB7A, RAB8A, RAB8B, RABGAP1, RABGGTA, RABGGTB, RAC1, RACK1, RAD1, RAD21, RAD23B, RAD50, RAF1, RALA, RALB, RALY, RAN, RANBP2, RANBP3, RAP1A, RAP1B, RARS1, RAVER1, RB1, RBBP4, RBBP5, RBBP6, RBBP7, RBBP9, RBFOX1, RBM10, RBM12, RBM12B, RBM14, RBM14-RBM4, RBM15, RBM22, RBM3, RBM39, RBM4, RBM45, RBM47, RBM6, RBMS1, RBMS2, RBMX, RBMX2, RBMXL2, RBP2, RBP4, RBX1, RCC1, RCC2, RCE1, RDX, RECQL, RELA, RER1, RHEB, RHOA, RHOC, RHPN2, RIPK1, RMP64, RNH1, RNMT, RNPEP, RO60, ROCK1, ROCK2, RP2, RP9, RPA1, RPF2, RPL10, RPL10A, RPL11, RPL12, RPL13, RPL13A, RPL14, RPL15, RPL17, RPL18, RPL18A, RPL21, RPL22, RPL23, RPL24, RPL26, RPL27, RPL27A, RPL28, RPL3, RPL30, RPL31, RPL34, RPL35A, RPL36AL, RPL4, RPL5, RPL6, RPL7, RPL7A, RPL7L1, RPL8, RPL9, RPLP0, RPN1, RPN2, RPP25, RPP25L, RPP30, RPP38, RPP40, RPS10, RPS11, RPS12, RPS13, RPS14, RPS15, RPS15A, RPS16, RPS18, RPS2, RPS20, RPS23, RPS24, RPS26, RPS27, RPS27L, RPS28, RPS3, RPS3A, RPS4X, RPS5, RPS6, RPS6KA1, RPS6KA3, RPS7, RPS8, RPS9, RPSA, RRAS2, RRBP1, RRM1, RRM2, RRP12, RRP9, RSL1D1, RTCB, RTN3, RUVBL1, RUVBL2, S100A9, SACM1L, SAE1, SAFB, SAFB2, SAMM50, SARDH, SART3, SBDS, SBSN, SCAMP3, SCFD1, SCO2, SDHA, SEC13, SEC22B, SEC23A, SEC23B, SEC23IP, SEC24A, SEC24C, SEC24D, SEC31A, SEC61A1, SEC62, SEC63, SEH1L, SEL1L, SELENBP1, SEPTIN11, SEPTIN6, SEPTIN7, SERBP1, SERPINB1, SERPINB12, SERPINB3, SERPINB9, SERPINH1, SF1, SF3A1, SF3B1, SF3B3, SF3B4, SFN, SFPQ, SFXN1, SFXN4, SGPL1, SH3BP4, SHFL, SHMT1, SHMT2, SIN3A, SKIC2, SKIC3, SKIC8, SLC16A1, SLC16A3, SLC1A5, SLC25A1, SLC25A10, SLC25A11, SLC25A13, SLC25A20, SLC25A3, SLC25A4, SLC25A5, SLC25A6, SLC29A1, SLC2A1, SLC30A1, SLC30A7, SLC30A9, SLC35B2, SLC38A10, SLC39A14, SLC39A7, SLC3A2, SLC4A7, SLC7A2, SLC7A5, SMAD2, SMAP2, SMARCA1, SMARCA4, SMARCA5, SMC3, SMC4, SMCHD1, SMS, SMU1, SMYD2, SND1, SNRNP200, SNRNP70, SNRPB, SNRPD1, SNRPD3, SNRPF, SNRPG, SNTB1, SNTB2, SNX27, SOAT1, SON, SORD, SPAG9, SPATS2L, SPCS3, SPEN, SPINK5, SPNS1, SPRYD4, SPTBN1, SPTLC1, SQLE, SQOR, SRC, SRM, SRP68, SRP9, SRPRA, SRPRB, SRRT, SRSF1, SRSF10, SRSF2, SRSF3, SRSF4, SRSF5, SRSF6, SRSF7, SRSF9, SSB, SSBP1, SSR4, SSRP1, ST6GAL1, STAG2, STARD10, STAT1, STAT3, STAU1, STBD1, STIP1, STMN1, STOM, STOML2, STRAP, STRN3, STT3A, STT3B, STXBP3, SUB1, SUCLA2, SUCLG1, SUGT1, SULT1A4, SUMO2, SUMO3, SUPT16H, SUPT5H, SUPT6H, SYNCRIP, SYNE1, SYNGR2, SYPL1, TAF5, TALDO1, TARDBP, TARS1, TASOR, TBC1D15, TBCB, TBCC, TBK1, TBL1XR1, TBL2, TBL3, TCAF1, TCHH, TCOF1, TCP1, TDP2, TDRD3, TECR, TES, TF, TFG, TFRC, TGM2, TGM3, THAP12, THOC5, THRAP3, THUMPD3, TIA1, TIAL1, TIMM23, TIMM44, TIPRL, TJP1, TJP2, TKFC, TKT, TLE3, TLK1, TLN1, TM9SF1, TM9SF2, TM9SF3, TM9SF4, TMCO1, TMED10, TMED2, TMED3, TMED5, TMED7-TICAM2, TMED9, TMEM106B, TMEM115, TMEM50A, TMEM97, TMT1A, TMT1B, TMX2, TNPO3, TNS3, TOE1, TOMM22, TOMM40, TOP2A, TOP2B, TPI1, TPP2, TRA2A, TRA2B, TRAF2, TRAM1, TRAP1, TRIM25, TRIM56, TRIM71, TRIP13, TRMT1, TRMT2A, TRMT61A, TSFM, TSLIG3B, TSR1, TTLL12, TTN, TUBA1C, TUBA4A, TUBA8, TUBB, TUBB2A, TUBB4B, TUFM, TWF1, TXN, TXNDC5, TXNL1, TXNRD1, U2AF2, UAP1, UBA1, UBA2, UBA5, UBA52, UBAP2L, UBE2E1, UBE2E3, UBE2L5, UBE2O, UBE2Q1, UBE3A, UBR4, UCHL1, UFD1, UGDH, UGGT1, UGP2, UPF1, UQCRC1, UQCRFS1, URB1, USO1, USP10, USP14, USP15, USP19, USP24, USP39, USP47, USP5, USP7, USP9X, UTP15, UTP20, UTP4, UTP6, VARS1, VAT1, VAV2, VCL, VCP, VDAC1, VDAC2, VDAC3, VIL1, VIM, VPS16, VPS18, VPS26A, VPS29, VPS35, VPS36, VPS45, VPS52, VTA1, WARS1, WDFY1, WDR1, WDR11, WDR12, WDR18, WDR3, WDR33, WDR36, WDR43, WDR5, WDR70, WDR75, WDR77, WDR82, WFS1, XPNPEP1, XPO1, XPO7, XPOT, XPR1, XRCC5, XRCC6, XRN2, XYLB, YARS1, YARS2, YBX1, YBX3, YES1, YKT6, YOD1, YTHDC1, YTHDF1, YTHDF2, YTHDF3, YWHAB, YWHAE, YWHAG, YWHAH, YWHAQ, YWHAZ, ZC3H11A, ZC3H7A, ZC3H7B, ZC3HAV1, ZC3HAV1L, ZC3HC1, ZCCHC17, ZCCHC3, ZDHHC5, ZMPSTE24, ZMYM3, ZNF277, ZNF326, ZNF598, ZNF830, ZW10
